Paper: PMC10770353
Source: Rummagene, which extracts columns of genes from supplementary tables. Genes are given as human symbols even where the study used another organism, and not in the table's order.

Column: 41598_2024_51197_MOESM2_ESM.docx-1-Disulfidptosis
Caption: Univariate Cox regression analysis was conducted, yielding 181 differentially expressed prognostic disulfidptosis-related lncRNAs (Table **S2**)  Supplementary Table S2
Genes (6): GYS1, NCKAP1, NDUFA11, NUBPL, RPN1, SLC7A11

Column: 41598_2024_51197_MOESM1_ESM.docx-0-Disulfidptosis
Caption: (|Pearson R|> 0.4 and p < 0.001). A Sankey map (Fig. 2A) and Table **S1**  Supplementary Table S1
Genes (10): GYS1, LRPPRC, NCKAP1, NDUFA11, NDUFS1, NUBPL, OXSM, RPN1, SLC3A2, SLC7A11
